Source: Rummagene, which extracts columns of genes from supplementary tables. Genes are given as human symbols even where the study used another organism, and not in the table's order.

Genes (23): PIK3CA, KMT2A, CDKN2A, RB1, NRAS, JAK1, FGF19, PDGFRA, KMT2B, EGFR, AXIN1, ARID1B, APOB, KMT2C, KEAP1, APC, CCND1, BAP1, KRAS, PTEN, TP53, ARID2, ATM
Column: v1.xml-Table_1-Altered_pathway

Genes (12): TERT, IL6ST, CTNNB1, TP53, NFE2L2, RPS6KA3, IGF2R, ARID1A, MYC, ALB, ACVR2A, VEGFA
Column: v1.xml-Table_1-Altered_gene

Paper: PMC12452113
